Paper: PMC4496379
Source: Rummagene, which extracts columns of genes from supplementary tables. Genes are given as human symbols even where the study used another organism, and not in the table's order.

Column: oncotarget-06-10604.nxml--Over-expressed_in_metastasis_vs_primary_tumor
Caption: MMP9, ABCA13, MMP8, OLFM4, SELENBP1 and CEACAM1 significantly correlated with lower OS (P<0.05) (Table **4A**)  Univariate analysis of RT-PCR validated genes for predicting OS in: A) the cohort of patients with known CTCs count (N:43); B) the whole series of patients (N:70)ABCA13CEACAMCRISP3MMP8MMP9OLFM4SELENBP1
Genes (50): DTL, KNL1, MCEMP1, ANLN, BUB1B, TICRR, CCNB2, E2F2, CAMP, CKAP2L, CCNE2, E2F8, CD160, DHRS9, FAM151B, CDK1, FAR2, ANK1, GNLY, ALAS2, SMIM24, CCNA2, CTSG, CAMK2N1, CIT, CEACAM3, GPR84, ASPM, ADGRG3, BCL2L15, ESCO2, BPI, DEFA4, CRISP2, CYP4F3, DLGAP5, EPB42, AZU1, GYPA, CEACAM4, CENPF, AHSP, AFF2, FOXM1, FCAR, HEATR9, BUB1, GZMH, CEACAM8, BMX

Column: oncotarget-06-10604.nxml--Over-expressed_in_primary_tumor_vs_normal_prostate_tissue
Genes (50): RETN, SERPINB2, MLNR, INHBA, OR2W3, HEPACAM2, MYO6, KEL, SAMD3, LRRN1, PIWIL4, NUSAP1, MS4A3, PRC1, OSBP2, H1-5, H3C8, KIF14, PLK1, KIF11, RRM2, PTGDR, HBD, PHOSPHO1, MYL4, KLRD1, RNASE2, KIF23, SERPINB10, PRTN3, MKI67, PADI4, HLX, PPEF1, RUNDC3A, PGLYRP1, PCLAF, PVALB, KIF20A, NLRC4, PTCH1, OR6N1, MGAM, MPO, KIF15, LRRC4, H3C2, IFIT1B, HMBS, RHAG

Column: oncotarget-06-10604.nxml--Over-expressed_in_metastasis_vs_normal_prostate_tissue
Genes (18): TYMS, SLC22A16, SIGLEC14, UHRF1, SLC6A8, YOD1, SLC26A8, SLC4A1, TPX2, SPTB, SYTL2, SLC25A39, TOP2A, SOX6, SPTA1, TNFAIP6, TCN1, TCL1A

Column: oncotarget-06-10604.nxml--Unnamed_3
Genes (48): GPR84, PTH2R, DLGAP5, AGAP1, MYB, PRC1, KIF11, PPEF1, CHI3L1, MYO6, CKAP2L, FZD5, RAP1GAP, CHIT1, ANKRD18A, KNL1, GPR160, ICA1, MKI67, H3C2, TOP2A, FAM151B, CEACAM3, SIGLEC5, SLC27A2, CENPF, FOXM1, GZMH, GCA, TICRR, CLEC5A, MBOAT2, CCNB2, BUB1B, TPX2, CCNE2, SIGLEC14, NUSAP1, CCDC125, HEATR9, CRISP2, KIF20A, SLC28A3, PRR13, NOCT, OLR1, CD24, RRM2

Column: oncotarget-06-10604.nxml--Unnamed_4
Genes (47): NOCT, CIT, BMX, CCNE2, CYP4F3, DEFA4, E2F8, CD3G, CCNB2, CA1, DTL, DLGAP5, HEATR9, CEACAM8, ARG1, TICRR, EPB42, CEACAM3, CLEC5A, MCEMP1, CD160, CEACAM4, ELANE, CRISP2, CTSG, CENPF, CCNA2, ALAS2, DHRS9, ASPM, BPI, BUB1B, CHIT1, BCL2L15, KNL1, CHI3L1, AZU1, ANK1, CKAP2L, E2F2, AGAP1, ANLN, BUB1, AHSP, CDK1, SMIM24, CAMP

Column: oncotarget-06-10604.nxml--Unnamed_5
Genes (48): MKI67, HBM, MYO6, H3C2, MGAM, GPR84, KEL, HBD, LRRC4, HLX, GZMH, FCRL6, MBOAT2, INHBA, ESCO2, FOXM1, KIF20A, NLRC4, FAM20A, LIN7A, MLNR, NCALD, GYPA, KIF14, MYL4, GNLY, FOLR3, KIF11, LRRN1, MPO, KIF23, FAR2, ADGRG3, HEPACAM2, PCLAF, KIF15, NUSAP1, H1-5, HMBS, H3C8, HLA-DRB5, FCAR, IFIT1B, MS4A3, GPR160, HTRA3, GLRX5, FAM151B

Column: oncotarget-06-10604.nxml--Unnamed_6
Genes (49): SERPINB10, SPTA1, RUNDC3A, SERPINB2, YOD1, TCL1A, SLC27A2, S100P, PTH2R, TRIM58, OR6N1, RHAG, TOP2A, SLC22A16, PHOSPHO1, PPEF1, SLC4A1, OSBP2, SLC6A9, PADI4, VSTM1, TYMS, OR2W3, SLC6A8, SLC25A39, UHRF1, PRC1, SPTB, TPX2, SUCNR1, RRM2, PRTN3, SIGLEC5, PLK1, SOX6, PGLYRP1, PVALB, OLR1, PRR13, TNFAIP6, SLC26A8, RETN, SYTL2, TNFRSF10C, SIGLEC14, RAP1GAP, PTGDR, SLC28A3, TCN1

Column: oncotarget-06-10604.nxml--A
Genes (6): OLFM4, CRISP3, ABCA13, MMP8, SELENBP1, MMP9
